Source: Rummagene, which extracts columns of genes from supplementary tables. Genes are given as human symbols even where the study used another organism, and not in the table's order.

Genes (284): MANEA CDK5R1 F3 TRMT5 HSPA1L SCAF8 BMP4 SOCS2 DIDO1 DCLRE1B TADA1 ZNF430 POGK IRX3 AGBL3 GPR87 TMEM68 AP5M1 URB2 SOX17 ZBTB26 MTF2 PRDM1 PTX3 PITX2 ZNF420 C8orf48 AKAP17A TNFRSF11B PHF23 PAPOLG BRIX1 MB21D2 IFIT5 SMC4 JADE1 SLC16A6 FOSL1 MCPH1 HERC4 DMRT3 SOX2 CYP39A1 ZNF329 PIF1 AEN BCL10 GBP3 RTN4IP1 ZNF239 IRX4 ZNF365 TERF2 TRIM32 NFYA ZNF568 ZFP69 ZNF682 KIAA1586 NACC2 SLC1A3 DBR1 FASTKD5 COIL FASTKD3 ZNF223 ATOH8 BICD1 FAM110C MAB21L1 ARID4A KLHL9 GNAS HOXA11 MAF E2F8 TMEM100 AMIGO2 DACT1 MSL1 CARS2 ASTE1 SP8 SPATA2 NXT1 PCDH8 SIX1 AGGF1 UROD SKIDA1 PTHLH MTFR2 YTHDF2 KCNA1 SYBU ALKBH4 PHF13 LIF C17orf100 FBXO4 FGF2 TYW2 KIAA0232 KBTBD6 CCNJ RBMXL1 GJC1 INTS6 ZNF566 G2E3 NUFIP1 ZNF22 MAGEE1 ZCCHC2 NAPEPLD QTRT2 SPOPL LRRC8B NAA30 EIF3B TET1 RGS7 SETMAR ZC3HAV1L PTPRR GDF15 HOXD11 ZNF571 SLC61A1 CHIC1 MSX1 LONRF1 RANBP6 CAV2 FRMD4B TIGAR KCMF1 TENT5A OBI1 ADO METTL18 ZNF492 SERTAD4 PDGFC BAG5 ALS2 HOXD8 ZNF283 HEY1 MIER3 ZNF597 FST HOXC9 FJX1 TBX5 CBX3 IRF2BPL IFIT1 PHLDB2 PTRH2 CDC25A GPATCH2 ZNF234 PRRG4 BTNL9 CCNJL SAV1 SMAD1 PHF20 ARMCX5 SOCS5 HOXA1 PPP4R3B FOXF2 PPRC1 FOXG1 PLK2 TUBD1 LRRC4C ZNF689 METTL21A HOXA13 XPNPEP3 KBTBD4 HMGA2 ZNF519 SMARCC2 LINS1 GATA3 CHD1L NKIRAS1 ZNFX1 WT1 ARID4B STK17B ZNF281 RFXAP FAM111B MISO1 ZFP69B SPRTN HOXA10 YOD1 ZBED5 TRAPPC13 SERTAD3 ZBTB24 SALL1 MID1IP1 RRS1 HMX2 HOXB2 AXIN2 MYT1L HS3ST3A1 NAP1L5 RGS4 ZBTB18 ELL2 ANKRD50 KCNJ8 TNRC6A MYCN ZBTB47 TLR4 CFLAR ANKRD13C DDX20 ZNF101 SREK1IP1 ST6GALNAC5 ING2 JMJD6 TLR3 SIX4 EMX2 ZNF432 PLK4 RBM12B SYDE2 ZXDB ZNF708 MGAT4A ACKR3 ZFP37 NLRP3 ADAMTS6 CAVIN2 SHOX2 NABP1 KBTBD7 SLC35G1 BTG3 TRIM11 LIG4 SNRNP35 LTV1 MED18 UTP15 ASPHD2 FOXA2 HSPA14 ZNF624 STAU2 ZXDA TSLIG2 ZNF225 LIN28B PRP4K CCDC51 ZSCAN20 SRSF1 TUSC1 RBM26 ZNF260 RNF145 DENND5B NUP153 RIN2 RGS20 SIAH1 GJB3 HOXA3 ZNF345
Column: supp_gkv1120_nar-02024-f-2015-File003.xlsx-Down_regulated-Gene_Symbol
Caption: SUPPLEMENTARY DATA

Genes (265): HOXD8 MYT1L PTX3 NUP153 ZNF223 TMEM68 PTHLH PLK2 PTPRR SAV1 C8orf48 SETMAR SIX1 AKAP17A MB21D2 ZNF566 HMX2 ZNF420 QTRT2 NACC2 IFIT5 SIX4 KBTBD7 FOSL1 ZNF345 ATOH8 GPR87 TRIM32 FRMD4B ASPHD2 ZNF239 MANEA IFIT1 ZSCAN20 GJB3 ZXDA FAM111B PGRMC2 STAU2 IRF2BPL ZBTB26 ZFP37 SMAD1 PLK4 KLHL9 HOXB2 ZCCHC2 FOXO6 GBP3 RBMXL1 FGF2 GPATCH2 TRMT5 RRS1 HS3ST3A1 MAGEE1 ZNF101 ZNF329 NXT1 SKIDA1 HOXA11 SHOX2 AEN B3GNT5 RANBP6 URB2 JADE1 ZNF682 AP5M1 POGK KBTBD6 LIG4 FASTKD5 ASTE1 RGS20 TNRC6A MAF TET1 ELL2 BICD1 ZNF597 ZNF22 DDX20 PIGC LIF TUBD1 ACKR3 HOXA1 PRP4K ZNF571 ZFP69 MAB21L1 HOXC9 RIN2 IRX4 FASTKD3 EMX2 DACT1 COIL DBR1 CHD1L ZNF283 PRRG4 PITX2 PIF1 FST DCLRE1B SCAF8 ZXDB ZBED5 SMC4 TENT5A OBI1 SYBU SERTAD4 ZBTB18 ARID4A CBX3 JMJD6 GATA3 TRIM11 FAM110C IRX3 CDK5R1 KCNA1 UTP15 CCNJL LINS1 RNF145 PHF20 DMRT3 SOX17 ADAMTS6 MIER3 SHLD3 E2F8 CAVIN2 SPRTN TUSC1 PTRH2 GJC1 BMP4 RGS4 METTL21A SNRNP35 ADO NABP1 TLR3 NLRP3 ARMCX5 MID1IP1 HEY1 NAA30 ZNF624 HMGA2 PHLDB2 SIAH1 PAPOLG KIAA1586 FOXA2 PDGFC TIGAR SOCS2 LONRF1 HOXA3 NAP1L5 SYDE2 CCNJ ZNF225 ZNF519 PPRC1 ANKRD50 ING2 MSX1 LTV1 ARID4B HOXA10 MISO1 CDC25A LIN28B PHF23 PHF13 NUFIP1 KCNJ8 HERC4 ZNF281 ALKBH4 TMEM100 TADA1 SMARCC2 SERTAD3 SALL1 PIERCE2 RFXAP SOX2 ZNF260 SOCS5 CCDC51 HOXA13 TNFRSF11B NKIRAS1 MCPH1 PRDM1 TLR4 METTL18 ZFP69B SPATA2 ZNFX1 KIAA0232 SP8 HSPA14 DIDO1 RGS7 ST6GALNAC5 ZNF365 MYCN KTI12 MED18 RTN4IP1 DENND5B IFT70B FJX1 MTF2 PCDH8 AMIGO2 GNAS SLC61A1 TBX5 SRSF1 LRRC8B ZNF689 ZBTB47 ALS2 SLC1A3 HOXD11 YOD1 BTNL9 SPOPL AXIN2 TSLIG2 NAPEPLD CAV2 G2E3 GDF15 ZNF568 RBM26 RBM12B BRIX1 YTHDF2 UROD ZNF430 FOXF2 SREK1IP1 KCMF1 TYW2 LRRC4C TERF2 KBTBD4 MTFR2 ZNF492 BAG5 WT1 SLC35G1 INTS6 ZNF234
Column: supp_gkv1120_nar-02024-f-2015-File003.xlsx-Down_regulated-Ensembl
Caption: SUPPLEMENTARY DATA

Genes (170): TRIB1 RASSF1 SFPQ H2BC21 TNFSF9 H2AJ DDIT3 LURAP1L ZNF79 ZNF207 PPP1R10 JMJD1C ID4 PNRC1 MBLAC2 H1-6 H3C10 HAS3 H2BC5 CSKMT BAIAP2 OTUD1 TIPARP KLHL24 EGR1 OSER1 SPRY2 THAP10 BHLHE40 HNRNPA1 CYP2U1 TMEM182 FRAT1 TBCEL GCNA DNAJB9 CREBRF PAG1 NR4A2 PAQR8 DCLRE1C TBX3 ETV7 HES1 CCN1 STARD13 RFX3 CIRBP HBP1 ANKRD1 NR4A3 KHDRBS1 H2BC9 ARID5B NEDD9 FBXL14 H2BC11 PELI1 SMAD6 KLF5 UBALD2 CD44 KCNH5 AP5Z1 ZNF557 COX19 KRCC1 CDKN2AIP ZNF75A GEM ZNF627 ITPRIP H2BC3 H2AC6 RORA RSRP1 RHOB PGBD2 UBE2B RABGGTB IRF2BP2 AKAP13 SMAD7 FZD7 PDZRN3 CITED2 ATF3 SLC2A3 ZNF33B PIM1 C21orf91 FZD10 KLHL5 BTG1 CSRNP3 PKN2 FRAT2 TGIF1 AVPI1 CCNT2 ZNF280C ZNF10 RHEBL1 KLHDC1 HELQ FAM13B DLC1 RC3H1 BCL6 KLHL28 SIK1 MXD1 EIF1 PPP1R15A FOS FAM53C DNAJC6 GNGT1 BCL2L11 KANSL1L ZSWIM6 SESN3 DUSP1 DUSP10 HTR2C TXNIP GADD45B IGFBP7 RGS2 ZFPM2 ZNF346 KLF2 PIM3 SLFN5 ANKRA2 GLS OGA MBD5 CLK1 GADD45A ASCL1 MYLIP JUN APOLD1 DORIP1 COTL1 TSC22D3 KLHL21 PMAIP1 ZBTB10 ZNF844 HNRNPD SAT1 ZNF23 ARRDC3 SDHAF4 SHISA2 KLF6 FAM43A DDX11 SIRT4 ZFAND2A SRGAP2B CCNG2 CDKN1B STOX1 SMIM7 IFRD1 TEX19 ZBTB1
Column: supp_gkv1120_nar-02024-f-2015-File003.xlsx-Up_regulated-Gene_Symbol
Caption: SUPPLEMENTARY DATA

Paper: PMC4770209
